Paper: PMC6909641
Source: Rummagene, which extracts columns of genes from supplementary tables. Genes are given as human symbols even where the study used another organism, and not in the table's order.

Column: 13046_2019_1476_MOESM1_ESM.xlsx-p21-Unnamed_1
Caption: It is still not clear how NDRG**1**  Additional file 1: Table S1. Twenty overlapped E3 ligases which may simultaneously interact with both NDRG1 and p21
Genes (211): ASB2 AURKA AURKB BARD1 BAZ1B BIRC2 BIRC3 BIRC7 BMI1 BRCA1 BRCC3 BTRC BUB3 CADPS2 CBL CBLB CBLC CBX8 CCNF CHFR CIAO1 CKS1B COP1 CRYAB DTX2 E4F1 ECT2L FBH1 FBXL12 FBXL14 FBXL17 FBXL18 FBXL20 FBXL22 FBXL3 FBXL5 FBXL6 FBXL8 FBXO11 FBXO15 FBXO16 FBXO17 FBXO31 FBXO33 FBXO39 FBXO41 FBXO42 FBXO44 FBXO45 FBXO48 FBXO5 FBXO6 FBXW11 FBXW12 FBXW4 FBXW5 FBXW7 FBXW8 FBXW9 FUS FZR1 GNB1 GNB5 HDAC4 HERC1 HERC2 HSPA8 IRF2BP1 ITCH KAT2B KATNB1 KDM2A KLHL1 LNX1 LNX2 LRSAM1 MEX3C MEX3D MGRN1 MIB1 MIB2 MID1 MID2 MKRN2 MKRN3 MNAT1 MUL1 MYCBP2 MYLIP NACC1 NEDD4 NEDD4L NEURL1 NEURL1B NEURL3 PAFAH1B1 PCGF1 PCGF2 PCGF3 PCGF5 PCGF6 PEX2 PIAS4 PML PPIL2 PRC1 RAD18 RAG1 RANBP2 RBBP4 RBSN RFFL RFPL1 RFPL2 RFPL3 RFPL4A RFPL4B RING1 RNF113B RNF114 RNF123 RNF135 RNF138 RNF146 RNF157 RNF169 RNF170 RNF180 RNF2 RNF20 RNF207 RNF213 RNF26 RNF34 RNF39 RNF40 RNF41 RNF43 RNF8 RNFT1 RPH3AL SH3RF1 SH3RF2 SH3RF3 SMURF1 SOCS5 SOCS7 SPSB1 SPSB2 SPSB3 SPSB4 STAMBP STUB1 SYTL4 SYVN1 TAF5 TBL3 TOPORS TRAF2 TRAF4 TRAF5 TRIM10 TRIM11 TRIM15 TRIM17 TRIM21 TRIM22 TRIM25 TRIM26 TRIM27 TRIM3 TRIM34 TRIM35 TRIM36 TRIM38 TRIM39 TRIM4 TRIM41 TRIM43 TRIM45 TRIM46 TRIM47 TRIM49 TRIM49B TRIM5 TRIM50 TRIM56 TRIM58 TRIM6 TRIM60 TRIM62 TRIM64B TRIM64C TRIM65 TRIM67 TRIM68 TRIM69 TRIM7 TRIM72 TRIM73 TRIM74 TRIM9 TRIML1 TRIML2 TTC3 UBE2D1 UBE3C UNKL VHL XIAP ZMIZ1

Column: 13046_2019_1476_MOESM1_ESM.xlsx-NDRG1-Unnamed_1
Caption: It is still not clear how NDRG**1**  Additional file 1: Table S1. Twenty overlapped E3 ligases which may simultaneously interact with both NDRG1 and p21
Genes (27): ASB2 AURKB BUB3 CBL CBX8 CDC20 CISH E4F1 FZR1 HERC2 MDM2 MIB1 NEDD4 NEDD4L PAFAH1B1 RNF216 RNF43 SEC13 SHPRH SKP2 SMURF1 SOCS7 STUB1 SYVN1 TRIM27 TTC3 VHL

Column: 13046_2019_1476_MOESM1_ESM.xlsx-overlap-Unnamed_1
Caption: It is still not clear how NDRG**1**  Additional file 1: Table S1. Twenty overlapped E3 ligases which may simultaneously interact with both NDRG1 and p21
Genes (20): ASB2 AURKB BUB3 CBL CBX8 E4F1 FZR1 HERC2 MIB1 NEDD4 NEDD4L PAFAH1B1 RNF43 SMURF1 SOCS7 STUB1 SYVN1 TRIM27 TTC3 VHL
